Paper: PMC11923891
Gene lists read by software from the paper's tables and supplementary files (Rummagene). Names were converted to human gene symbols, whatever the organism studied; row order is not kept.

Column: ADVS-12-2409641-s001.pdf-5-CVD
Genes (13): BMP2, CD40LG, CDH5, ICAM1, MMP10, MMRN1, NOS3, QPCT, RUNX2, SPP1, TNFSF13B, TRIM35, VCAM1
